Paper: PMC11866536
Gene lists read by software from the paper's tables and supplementary files (Rummagene). Names were converted to human gene symbols, whatever the organism studied; row order is not kept.

Column: ijmsv22p1052s1.pdf-0-Primer_name
Genes (17): SQLE STRA6 CYP24A1 BDNF CDC7 PAM EMP1 ACSL4 TRIM36 STAT3 GEM DAPK1 GAPDH FOXC1 NRP2 DYRK2 MXD1
